Paper: PMC4751494
Source: Rummagene, which extracts columns of genes from supplementary tables. Genes are given as human symbols even where the study used another organism, and not in the table's order.

Column: srep21580-s4.xls-Downregulated_miRNA_prediction-Unnamed_5
Caption: Supplementary dataset 3
Genes (173): ADAMTS1 ADAMTS5 ADARB1 ADGRL1 AK4 AMOT ANLN ANP32A APLN ARHGAP28 ARHGAP35 ATP6V1A B4GALT6 BACH2 BBX BCAT1 BCL2 BNC2 C11orf87 C1GALT1 CADM3 CCND2 CCNYL1 CDKN1B CHI3L1 CLMN CLYBL COL14A1 COL1A1 COL1A2 COL24A1 COL3A1 COL4A4 COL5A2 COLQ CPEB2 CRACD CYP26B1 DCLK1 DMD DPYSL2 DPYSL3 DYNC2LI1 DYRK1B E2F5 EBF1 ENTREP2 EPB41 EPB41L4B EPHA3 ERG ERMN EXTL2 FAM124A FAM8A1 FOXO1 FRMPD4 GABRB3 GATA6 GDF5 GLIPR1 GOLM1 GPR155 GYG2 HAPLN1 HDX HOXA5 HOXA7 HOXB6 HOXB7 HOXB8 HSD11B1 IGDCC4 IRF1 JAG1 KCNE3 KCNJ12 KCNJ2 KCNK15 LANCL1 LCA5 LEP LMLN LMX1B LRIG3 MAFB MAGT1 MAMDC2 MAST3 MBNL2 MBP MECOM MEX3A MGAT4A NEDD4L NEURL1B NFE2L1 NRG2 NTN4 NXPH3 PARP8 PC PCDH10 PDCD4 PDE10A PDE5A PDE7B PFN2 PLPP1 PML PPFIA3 PPM1H PRKD1 PRUNE2 PTPN3 RAB6B RAB9B RANBP17 RAPGEF5 RASGEF1B RASSF7 RAVER2 REPS2 RGS7BP RIMS4 RNF144A RNF144B RSPO2 SAMD12 SAMTOR SCN1A SCN2A SCN2B SCN3A SH3BGRL2 SHANK2 SLC12A6 SLC24A3 SLC2A12 SLC4A4 SMAD6 SOX6 SPATA6 SPRY1 SPTBN2 SSPN ST8SIA1 STEAP2 STOX2 STX7 SYNPO TBX15 TGFB2 THAP5 TMEM229B TNFSF13B TPD52 TRIB2 TSPAN12 TXLNB UBE2QL1 VSNL1 WNK3 WSB1 YPEL1 ZBTB46 ZC3H7B ZFC3H1 ZFHX4 ZNF248 ZNF395 ZNF704 ZNRF2

Column: srep21580-s4.xls-Upregulated_miRNA_prediction-Unnamed_5
Caption: Supplementary dataset 3
Genes (245): ABCC9 ABL2 ACAN ACSL4 ADAM19 AKAP12 AMPD3 ANKLE2 ANKRD29 APBA1 ATP2B1 ATP6V1C2 BCL11A BCL7A BDNF BEND3 BICRA BMERB1 BRPF3 C3orf70 CADPS CAMK2B CAMK4 CASP2 CBL CCDC86 CCNJ CD83 CDC7 CDH2 CDH6 CDK17 CMIP CNN1 CNTN3 COL4A1 CREB3L2 CREB5 CSF1R DACT1 DHCR24 DPF1 E2F4 E2F7 EBF2 ECE1 EDNRB EFNB3 EGR1 EGR2 EIF5A2 ELFN2 ELL2 ELMOD1 ERN1 ETNK2 FAM43A FARP1 FAT3 FBN2 FBXO41 FJX1 FLRT3 FLT1 FOXN2 FOXO3 FOXQ1 FRAS1 FUS GABBR2 GAS7 GDNF GJC1 GLIPR2 GPC3 GPR153 GRIA3 GRID1 GTPBP4 HBEGF HMGA1 HMGA2 HOXC10 HOXD10 HSPH1 IGF2BP1 IL11 IL17RD IL33 INSIG1 IPO7 IRAG1 IRF6 ITPRIP JARID2 JPH1 KANK4 KCNIP3 KCNJ6 KCNK3 KCNQ5 KCTD5 KDM6B KIF26B KLF11 KLF4 KLF6 KLHL29 KPNA4 KREMEN1 KRT33B KY LCP1 LIF LIMD2 LIPE LITAF LRP8 LRRC15 LRRC3 LRRC8C MAP7 MAPKBP1 MARCKSL1 MEIS1 MINAR1 MMP16 MREG MYADM MYCBP MYO10 NAA16 NAV3 NEBL NETO1 NPTX1 NR2C2AP NR4A1 NR4A2 NR4A3 NR5A2 NRG1 NRIP3 NTSR1 OAF OPCML OTUD3 PALM2AKAP2 PAM PAQR9 PCDH1 PCDH9 PDSS1 PEMT PID1 PLCXD3 PLXNA2 PMEPA1 POU2F2 PPIF PPM1F PRICKLE2 PRLR PRPS1 PSMC3IP PTP4A1 PTPRD RAP1GAP2 RASD2 RASSF8 RBM24 RCSD1 RELT RGS16 RHOU RIMS2 RIPOR2 RNF157 ROR2 SAMD4A SDC1 SDK1 SEMA3D SERINC2 SERPINE1 SGIP1 SGK1 SH2B3 SH2D5 SH3PXD2A SHANK3 SHISA9 SLC16A6 SLC17A7 SLC18A2 SLC19A2 SLC1A2 SLC22A15 SLC22A3 SLC23A3 SLC35F3 SLC6A15 SLC7A1 SLC7A14 SLCO5A1 SMOX SMURF1 SOCS6 SORCS1 SPHK1 SPINDOC SPRY2 SRSF7 SSTR1 ST3GAL1 STAC STC1 SYT14 SYT7 TAMALIN TBX5 TET3 TFAP2A TFAP2C THSD4 TLL1 TMEM132B TMEM87B TMOD1 TNS1 TRMT9B TSHZ3 TSPOAP1 UBE2N UCK2 UHRF1 VAT1L WNK4 WNT4 XYLT1 ZBTB2 ZNF202 ZNF280C ZNF281 ZNF367
